Paper: PMC11978227
Gene lists read by software from the paper's tables and supplementary files (Rummagene). Names were converted to human gene symbols, whatever the organism studied; row order is not kept.

Column: v1.xml-Table_5-Antibody
Genes (9): CD4, CD44, CD69, CD8A, IL10, IL17A, LAMP1, PTPRC, SELL
